Paper: PMC8630445
Gene lists read by software from the paper's tables and supplementary files (Rummagene). Names were converted to human gene symbols, whatever the organism studied; row order is not kept.

Column: etm-23-01-10973.nxml--Factor
Caption: beta 3, KIF20A, KIF2A, MCM10, DSN1 component of MIS12 kinetochore complex, UBE2C and HMMR (**Table II**)  Prognostic value of mRNA levels of the key genes from the PPI (enriched in cell cycle) for overall survival of patients with hepatocellular carcinoma using the Kaplan-Meier Plotter datasetPPP2CAUBA52MCM3PPP2R5DNUP37DYNC1I2RACGAP1HIST1H2BNCDC27CLIP1HIST1H2BBXPO1HIST1H2BHACTG1HIST1H2BMMAPRE1PSMB3KIF20AKIF2AMCM10DSN1UBE2CHMMR
Genes (23): KIF2A, DYNC1I2, PPP2R5D, PSMB3, XPO1, CDC27, UBE2C, H2BC3, CLIP1, H2BC14, MCM10, DSN1, H2BC9, UBA52, ACTG1, MCM3, MAPRE1, H2BC15, RACGAP1, KIF20A, HMMR, NUP37, PPP2CA
